Paper: PMC6842357
Source: Rummagene, which extracts columns of genes from supplementary tables. Genes are given as human symbols even where the study used another organism, and not in the table's order.

Column: 418_2019_Article_1815.nxml--Marker
Caption: b, or with a respective combination of isotype controls corresponding to each fluorochrome (Table **4**)  Antibodies and isotype controls used for FACS analysisAntibody combination aCD14CD45CD133CD34Antibody combination bCD31CD146CD90CD309CD144Isotype controls
Genes (9): CD14 CD34 CDH5 KDR MCAM PECAM1 PROM1 PTPRC THY1
